Gene lists read by software from the paper's tables and supplementary files (Rummagene). Names were converted to human gene symbols, whatever the organism studied; row order is not kept.

Genes (14): PLCG2, CAMK4, PTAFR, ADRA1D, GRM5, ADORA2B, PDE1A, ATP2B2, TACR1, CHRM2, HTR7, TNNC2, CAMK2A, PRKCB
Column: jcm-09-00531.nxml--Gene
Caption: KEGG pathway in TC for both 24 h and 72 h are summarized in **Table 3**  Summary of DEGs in KEGG pathway involved in TC for 24 h and 72 h24 hADORA1ADORA2BATP2B2CAMK4C3AR1GRM5PLCG2P2RY2

Genes (8): GRM5, P2RY2, PLCG2, ADORA1, ADORA2B, C3AR1, ATP2B2, CAMK4
Column: jcm-09-00531.nxml--Genes
Caption: KEGG pathway in TC for both 24 h and 72 h are summarized in **Table 3**  Summary of DEGs in KEGG pathway involved in TC for 24 h and 72 h24 hADORA1ADORA2BATP2B2CAMK4C3AR1GRM5PLCG2P2RY2

Paper: PMC7074006
